Paper: PMC4090750 (part 1 of 3)
Gene lists read by software from the paper's tables and supplementary files (Rummagene). Names were converted to human gene symbols, whatever the organism studied; row order is not kept.

Column: mmc4.xls-Table_E3__EdgeR_analysis_FLG_wt-GeneID
Caption: Table E3
Genes (266): CRAT, HTATSF1, SLC16A11, DMD, MMP9, ATN1, RAB29, AKR1A1, SMIM3, PON3, DDC, SLC50A1, MSMO1, ST6GALNAC4, FTH1, CELF2, TAB2, PDHX, P2RY14, SOD3, USF2, CALU, ELN, DOP1B, TMEM97, BRICD5, PABPC3, FAM167A, ACTR2, PEX26, LCE3D, RABGGTA, NDUFS2, RBP4, ERV3-1, MAPKAP1, COQ4, SERPINB3, BCL7B, MROH6, MVK, TCOF1, IQCM, GNPAT, FAM151B, ACSBG1, INSIG1, MALRD1, F13A1, CCDC86, DEGS2, RRAGC, DPP10, HMGCL, S100A7, RPL27, TSPAN1, FABP4, TENM2, MAN2C1, HEXB, NMRAL1, GNA11, DNASE1L2, HILPDA, NOL4, MFSD12, UBA2, BBLN, CDK10, QPCT, THBS4, ACAA1, DSE, SLC25A35, DPYSL3, PCCB, PNPLA3, ANTXR1, GABRE, SLC25A5, RGS7, UNG, WFDC12, SNRPA, FLG, CA2, CLSTN3, AGPAT3, LMO7, FDPS, SRD5A3, MRPS25, MRPL38, MIGA2, CCDC186, RPL26, SGCE, KCNK1, GCHFR, PLIN1, IQCH, SLC67A1, NDUFB7, PMVK, ARPC4-TTLL3, CENPB, PPP1R1A, WNK2, ACAT2, DNAAF5, SCLY, SLC60A2, POLR2J2, NSDHL, ENDOU, PON1, SLC25A24, RGCC, MDGA2, SHARPIN, JAK2, FRMPD1, ANKDD1A, GABARAPL1, AKR1D1, MYCBP2, CETN2, GEN1, AMACR, ABCA1, PRKAR2B, ZNF273, BCL2L14, MNAT1, SARS1, NADK, METTL2B, FASN, ANGPTL1, LUZP2, PNLIPRP3, HIGD1A, CLMP, ORAI3, MFAP4, DGAT2, MAN1A1, TPK1, MTERF2, FAM13A, SPX, ETS1, NRAP, PLPP3, SETD4, MMD, PRCP, COPS6, SYPL2, ITFG2, CHST14, SHLD1, ATP5MK, TET1, ZNF254, ADIPOQ, G0S2, FITM2, SUN1, CTSL, RXFP1, PAK1IP1, BCAT2, RAD21, TMEM141, NRBF2, MSRA, FBXO32, CTSC, GET4, MVD, EDEM1, PRDX2, RNMT, SCGB1D2, CDA, CCL13, MMP1, GPC4, LDHB, RPL13A, LPIN1, SPP1, PIK3C2G, LIMA1, DGKB, APMAP, ITGB1BP1, SNX13, ACSS2, H1-2, RORC, THBS1, TRPM4, NECTIN2, PXMP2, FABP7, ADTRP, COPE, VWC2L, RPS25, HEXIM1, TSPAN6, COL4A1, ERLIN2, FYCO1, LIPE, TLCD1, SYN2, SLC1A6, ACAD10, DHCR7, DLST, PLEC, CDH8, PLCH2, CYP4F8, LTF, ST13, ELF1, CHIC2, LSAMP, PGRMC1, KRT7, SUGP1, TKT, C1orf122, GPR158, ACP3, KLF13, PLS1, GULP1, DOK6, SLC25A1, G6PD, HS3ST6, LYPD2, RNLS, HIVEP2, VBP1, MSRB1, ST3GAL5, SYTL1, NFKBIZ, D2HGDH, GRAMD1A, SLC27A5, HMGCS1, PLEKHJ1, PDE6A, RGSL1, UBIAD1, LPL, NGF, VPS28

Column: mmc4.xls-Table_E3__EdgeR_analysis_FLG_wt-GeneName
Caption: Table E3
Genes (267): PNLIPRP3, MSMO1, APMAP, MDGA2, MFSD12, RRAGC, ELF1, PGRMC1, ST13, DNASE1L2, SERPINB3, ZNF273, TAB2, AGPAT3, UNG, FYCO1, MVK, COL4A1, AMACR, DMD, RAB29, ANGPTL1, DNAAF5, SNX13, SHLD1, NGF, LUZP2, RGS7, SCGB1D2, FAM167A, PLIN1, AKR1D1, ENDOU, TSPAN1, ITGB1BP1, VBP1, SOD3, SYN2, MSRA, MSRB1, RPL26, PIK3C2G, CCL13, HILPDA, HEXIM1, GPC4, FITM2, SMIM3, CLSTN3, ITFG2, INSIG1, AKR1A1, PLPP3, PPP1R1A, MAN1A1, SGCE, DDC, PDE6A, ACTR2, WNK2, PON1, MMP1, BRICD5, SLC16A11, QPCT, MFAP4, HIGD1A, GET4, FBXO32, TCOF1, DGKB, FASN, PRKAR2B, SYPL2, SUN1, PDHX, COQ4, NRBF2, S100A7, PXMP2, G0S2, PEX26, CTSL, PLCH2, SLC25A24, NOL4, FABP7, CLMP, ERLIN2, SLC1A6, RGSL1, CRAT, NFKBIZ, FDPS, CTSC, RNLS, FAM13A, HTATSF1, JAK2, SCLY, HMGCL, DHCR7, CDA, FRMPD1, BCL2L14, LIPE, ERV3-1, DEGS2, RNMT, BBLN, HMGCS1, GABARAPL1, GEN1, DSE, ETS1, PLEC, SLC27A5, PON3, RPS25, NADK, SYTL1, SHARPIN, ANKDD1A, GCHFR, FTH1, ORAI3, THBS1, POLR2J2, F13A1, MNAT1, ADIPOQ, RXFP1, FLG, ATP5MK, MIGA2, CYP4F8, SRD5A3, NSDHL, GNPAT, PAK1IP1, SLC25A1, ACAT2, FAM151B, LPL, NDUFB7, PRCP, CCDC186, SETD4, TMEM141, LMO7, CALU, DPYSL3, HS3ST6, RAD21, GPR158, ACSBG1, MAN2C1, SLC60A2, RGCC, DOK6, ADTRP, CETN2, ACP3, ZNF117, SLC50A1, IQCH, RPL27, WFDC12, CHIC2, TSPAN6, MMP9, DLST, PNPLA3, TMEM97, LTF, CDK10, HIVEP2, CELF2, MRPL38, NDUFS2, SNRPA, ANTXR1, NMRAL1, BCAT2, DOP1B, FABP4, TET1, ST6GALNAC4, LSAMP, MYCBP2, SLC67A1, RBP4, CCDC86, COPE, RPL13A, VWC2L, KRT7, D2HGDH, MROH6, LCE3D, ACAA1, TLCD1, PRDX2, RORC, SLC25A5, SLC25A35, MMD, BCL7B, PMVK, GULP1, PLEKHJ1, LDHB, SPX, GNA11, DPP10, CENPB, MRPS25, C1orf122, MTERF2, KLF13, NRAP, ZNF254, GDF10, LIMA1, ATN1, THBS4, GABRE, PCCB, CDH8, USF2, ST3GAL5, DGAT2, COPS6, G6PD, CA2, UBIAD1, MAPKAP1, ELN, LPIN1, RABGGTA, TPK1, TKT, NECTIN2, TRPM4, MALRD1, TENM2, GRAMD1A, ACSS2, EDEM1, H1-2, ARPC4-TTLL3, CCL18, UBA2, P2RY14, METTL2B, ABCA1, SPP1, PABPC3, CHST14, PLS1, SUGP1, MVD, HEXB, ACAD10, VPS28, KCNK1, LYPD2

Column: mmc11.docx-0-
Caption: Table E10
Genes (25): SCGB1D2, STAT1, TRIM22, PRR4, IFITM2, RNF152, CA2, IFITM1, IGFBP6, MT-CO1, ZG16B, RGCC, COXFA4L3, PIP, FLG, SLC12A2, COL12A1, KLF9, MT-ND1, PRELP, MUCL1, PARP9, KCNK1, S100P, TPM2

Column: mmc9.docx-0-FLG_compound_heterozygous_cases_n_7_mean_Ct_SD_1
Caption: Table E8
Genes (8): FLG, CILP, CLU, BMERB1, S100P, C1QTNF1, S100A9, IGFBP6

Column: mmc2.xls-Table_E1_table_csv-GeneID
Caption: Table E1
Genes (1947): ANO6, HS3ST5, CD47, TOR2A, CALU, SLC35A2, TAF3, SATB1, ARHGAP29, RGSL1, TRIM55, FASTK, EIF4A3, SLC25A24, AFAP1L2, UBA2, DRC8, GLDC, HAL, TAP2, FAM241A, PRADC1, INPPL1, CRAT, MRPL41, ITGB2, HSF4, LCE2A, PRRG2, PLCH2, CASP6, SLC25A20, ANPEP, PNLDC1, H2AJ, GLRX5, WDR13, APOC1, EPS8, AKAP8L, TFB2M, COQ4, AHSP, GSS, EDNRB, PYGB, ADH5, KRT19, LY6D, DGCR6, DNAJC30, ARPIN, HID1, DMD, LCE3E, SLC50A1, CHIC2, CDRT4, PGM2, ZNF675, LAPTM4B, MAPK8IP3, CALM2, CWF19L1, DHCR24, RPL11, TMEM14B, GPC4, FOXP4, CHP1, MROH6, AP1AR, MPEG1, C1orf122, PPP4R1, ACOT13, DEGS2, LONP2, TUBA1A, VANGL2, ISOC1, FMO2, ARRB1, KRT6B, PSAT1, MPP7, SYCP2L, SMYD5, ATAD3B, CXCL11, RPL30, COQ9, TRPM3, CAP1, TET1, ELN, CKAP4, XPOT, HEXIM1, ISOC2, PDXK, PDS5A, GPRASP2, CRACR2B, KRTCAP2, TPPP3, GDPD1, TMEM41B, SF3B2, CYP3A4, RALY, MYCBP2, IL17RC, UBA1, SEMA3A, GET4, ATP12A, SUOX, DUS2, HLCS, B9D1, GPR15LG, PRP4K, MUCL1, NSDHL, TSC2, OGFRL1, ASIC3, SULT6B1, HACL1, TOP1, CPVL, ATP5F1A, CYP27A1, GZMH, TNNT2, ZNF737, TMC6, SPHK1, SNAI2, GCSH, CIB1, FAM219B, POLDIP2, SH3TC1, AGR2, SMAD3, PLIN3, GGT6, TNXB, RASGEF1B, PHLDA3, EID1, CCDC71, MGST1, TMEM97, ACOT4, OS9, JAG2, SLC25A35, DNASE1L2, PSMF1, RASEF, LCE2D, ELAPOR1, PRSS8, ABCA5, TANGO2, SPAG16, ELOVL4, LONRF1, AGPAT4, ZBED3, PKIB, ACSL1, FABP4, ZBTB45, TMEM50A, PLEKHJ1, COPE, BLCAP, ARID5B, NRG4, SPATA6L, LAMTOR1, NXPH4, ST13, TCEAL9, LDAF1, POLR2M, GASK1A, HAGH, PAFAH1B2, ARL4D, SLC39A14, DNHD1, ZNF493, SRSF3, SRGN, IL20RA, PDHX, RAD51B, IDH2, KRT4, ANKRD11, DR1, BRI3BP, UBE2D2, TMEM219, DGKB, DNAJB14, MYO18A, GDA, NRBF2, CLDND2, COL4A1, GRIP2, DZIP1, ACOT2, ABCA3, BCKDK, SBF2, NAA38, GABPB2, UBE2E2, GAS1, ARL2BP, STX6, EPHB4, GAMT, ETV4, SLC24A3, VRK3, MRTFB, FBP1, CERS4, ZYG11B, SLC25A34, GABRE, SERINC2, LIMA1, TMT1A, TSGA10, SSB, CYRIB, UBE3B, GNA11, SIRT1, POMGNT1, RDH11, JADE1, ADAMTS12, SYTL1, OFD1, SPX, PRDX2, TMEM268, PCED1A, IL34, PCK1, CFAP70, NRG1, SLC16A9, TNNC1, MTMR6, TLCD1, FHIP1B, SNX6, PTBP3, ZNF280D, AWAT2, HIVEP2, GBA2, PLPP5, TGFBI, THRSP, CAPN13, SHF, SERPINB8, PPARA, FARSA, PREX1, ZNF66, MPC2, TRIL, SERPINB3, PADI4, HMGB2, MSLN, DPY19L1, SNX10, AP1B1, MARCHF7, GPD1, AKAP1, ZNF800, ACAT2, SLC25A17, HS3ST6, CNOT2, DGAT2, NOSTRIN, ACOT7, STUB1, TMEM164, RAB13, CES5A, QPCT, SLC1A6, SNAP23, CA2, B3GNT2, LSAMP, NDUFC2, LILRB4, FAT2, TYRP1, IVD, LOC730098, RPL27, HEXB, HSD3B1, HMGN1, SPNS2, TCOF1, ANGPT1, ETHE1, TMEM91, ALDOA, ABHD14B, DCK, CYP1A1, ARHGAP4, MOCS1, PKD1L2, NRXN1, ACSM3, NR1H3, FBN1, SC5D, ADH1B, EIF4A1, CS, ITGB1BP1, PHLDA2, PPP1R15B, BCKDHA, EFR3B, TMEM143, MTHFSD, D2HGDH, ETS1, ATP10D, CDK5RAP1, ARSF, CELF2, THBS4, RXFP1, SNRPA, NPIPB5, FLYWCH2, EBPL, CETN2, STAC2, SLC67A1, ATP5F1B, NDUFS8, YIF1B, HLA-DRA, FAM162A, ATP5MC3, SMO, RASAL1, PSAPL1, MAN1A1, FLOT2, HUNK, SIPA1, RGS7, CCDC142, ARF6, ALDH1L1, FBN2, EXD3, SPINT2, MFAP5, MSMO1, SCGB2A2, VPS25, SUDS3, EDEM1, ACAD8, MNAT1, GLRX, RNLS, FOLR2, SDHAF3, PDE1A, ACY1, RASSF4, TMSB4X, CTNND2, RRAGC, SRD5A3, SUN1, GOLGA4, SVIP, MAN2C1, ZFYVE9, CEP131, USE1, ARG1, NDEL1, SELENOS, MGMT, SAMM50, GBP1, PASK, ZNF90, ERV3-1, STK17B, CCDC8, LIG1, PON1, HMGCR, KCNK5, CKS2, RPS16, UCN2, SUGP1, C3orf80, TMED1, SH3BGRL2, PHYHIP, DMAC2L, GGPS1, PLIN2, ZYG11A, VXN, ORC4, SETD4, DUSP1, THOC7, CCN3, SHROOM3, CLPSL2, IGFBP6, UNC5B, CCNG1, DDO, OSGEP, GREB1, INSIG1, FADS1, ACOX3, PARVB, ESPN, ZNF586, KIF13B, SLC7A4, U2AF1L4, ZC2HC1B, DPT, TSTD1, GPT2, KLRK1, NRG2, RPH3AL, ADTRP, GOT1, PRRC1, CYP4F8, DHRS9, TMX3, NOP58, GABRB3, KRT9, SYCP2, CTSL, TMEM141, NUDT16L1, ST3GAL5, NDUFA3, CBFB, ZNF667, CCDC86, TBX6, ABHD5, ESR1, PRKCH, MRPL38, DDX27, DESI2, EDF1, MS4A6A, MOSMO, ROBO2, COPS6, DGCR6L, ATP6V0A4, CHLSN, PGAP6, INPP1, LCE3D, HAT1, LCP1, BCL2, MTRES1, GCHFR, EVPL, KIAA1191, MYC, MSRB1, PM20D1, SLC19A1, RMND5B, CTSS, GSTZ1, MEGF6, HOMER3, MPC1, IDH3B, ATP5F1D, HILPDA, ECI1, BEAN1, FBXO32, MAML3, FKBP2, PSD, TAF6L, ENPP2, KITLG, DCD, HGD, APRT, SLC25A5, IL20RB, SPRR2B, MFAP4, TMEM117, MGAT4A, FN3KRP, QRSL1, CLTCL1, PDGFRA, PMVK, PPP1R1A, RPS6KA3, HSD17B2, SEPTIN6, SIRAL2, LLGL1, ABHD10, ANXA3, GLIPR2, SLC31A2, SLC25A11, TMEM25, S100A7, PDE4DIP, GPR183, RTKN, DCAKD, OLAH, EPG5, YBEY, HSPA12B, FYCO1, COXFA4L2, LDHD, LRATD1, GPSM2, ANKRD9, CARS2, ARPIN-AP3S2, PFKL, SLC39A11, FGL2, NTRK2, CEACAM6, ERLIN2, UQCRC1, PTPRC, NPL, CSMD3, ATP5MK, CDH8, SEPTIN2, KSR1, MRPS26, APMAP, IQCM, PRKCSH, LDLRAD3, POLR1A, ABCB8, ANTXR1, RPS5, HIVEP3, ACBD6, SELE, MEX3C, LAPTM5, AP3S2, TACR3, MX2, MDGA2, IMPA2, ATF7IP2, LRRFIP2, UBE2QL1, CDKN2AIP, CPT2, C9orf78, ERRFI1, CDH1, NFU1, AACS, DPP8, TPK1, DKK2, RAN, TBC1D22B, FSTL1, ZNF415, KRT18, CNTFR, CIDEC, PPARGC1B, NLGN4X, ACSF2, LPAR2, ZIC1, TCTA, BCKDHB, PLEKHA1, RTN4RL1, MAPK11, GSTM4, VIM, LTBP1, SYT1, SERPINA3, ELOVL3, CAPZB, FAM171A2, PALM2AKAP2, TINAGL1, ARID4B, SOX5, RABGGTA, CLDN12, MVD, DUSP10, RBP4, MPZ, EEA1, MNDA, VWC2L, FNDC4, NISCH, NUCB2, DNAH8, TTLL4, TRMT44, TTC12, RAB31, GATD3, MAD2L2, EPSTI1, FITM2, STRN3, ZDBF2, PACS2, TNPO1, EIF3J, TOMM22, CD52, PHC2, RORC, NOL4, CDK2AP1, MTHFD2, AGO4, HSD11B1, LPL, NINJ1, SARM1, THUMPD3, RIMS4, DUSP16, ANGPTL4, TRMU, NDUFAF1, IFNGR1, TMED5, TWSG1, C11orf24, HCLS1, RSL1D1, DCTN4, LYPLA1, HADHB, CD3G, NTPCR, KIF5B, FABP7, KCNH5, MMP9, GABARAPL1, LRG1, XPO1, NOTCH3, NME1-NME2, OTUB2, KIFBP, SPTBN5, CDA, XYLB, CALML5, PPIB, MERTK, ZNF263, SRP9, DLST, PLEKHH1, PFKFB4, DPYSL2, RNF181, SEC14L2, FGFR2, ETFDH, CNIH4, ANXA6, IDO1, GEN1, GJB4, ABHD14A-ACY1, RCAN1, EPB41L2, SYT11, NDUFA1, KLHDC8B, MBOAT2, TEX9, CUTA, GSTK1, ARPC4, LIMK1, S100A14, LTF, GGH, RNF138, GBP5, EBP, LSM8, CD163, ACADVL, PLIN5, DEGS1, ATP11B, LOXL4, PCSK1N, ZNF609, FMO4, FLT4, TUG1, KLK12, LRATD2, MANEAL, PLXNC1, KANK2, GIGYF1, AR, SEC23A, TTLL3, EREG, CEACAM7, ACSL5, EGR1, SLC16A11, PLD3, SLITRK4, TOM1, PGAP2, EFNB2, ATPAF1, ODC1, RRM2B, ZNF267, ERBB3, PCP4L1, HNRNPF, PECR, MTUS2, PEX11A, WFDC12, CLYBL, ACAA1, PTMA, CALML3, NR4A1, ASPRV1, MYH14, TLCD3A, NDOR1, PILRA, ARHGAP32, KLC4, LPIN1, RASD2, DPCD, PAIP2B, WDR81, ZNF652, CCDC32, HACL2, SORBS3, PEBP1, LPP, SLC35F6, SORL1, TMPRSS11E, ANKS6, LIMK2, H2AZ2, AADAC, ITGAM, THYN1, GFUS, ITGB1, NRN1L, RASSF6, EXOSC1, SGPP2, RCL1, MEGF8, PRKAR2B, ZNF718, PMM1, FRMD4B, FIS1, HBG2, PPP1R37, PTPRM, GRIK3, S100B, MOGAT1, ITM2C, RGCC, PLEK, TG, NXN, ZBTB44, SQSTM1, ECHDC2, PTPA, GRAP2, KDSR, CEP68, CYB5A, GLYATL1, CCN5, CLMP, ZMIZ2, IRX6, INPP5A, SMG5, MYBBP1A, DCTN2, PHETA2, FNDC10, QKI, USH2A, G0S2, SLCO4C1, GDAP1, DAPK2, PLSCR4, IFIH1, SEMA4F, TBL3, CBX6, NUDT7, CPED1, SET, GAL, ACSS2, ADAM9, RAB17, CFAP54, COX17, C16orf89, IQCH, SCN11A, WDR48, ADCK1, BRD10, GMDS, RBL1, IL1B, FKBP8, APOL3, TMEM109, LRRC8D, PLP1, DOCK8, ANAPC2, RAPGEF6, VMA22, SMIM7, ME3, CTSD, CDC42SE2, DDX21, PGAP3, TBCD, FOXN2, CHI3L1, RAP1A, ATN1, ASB1, FLNB, ITPRID2, DPP6, SLC16A14, ALDH6A1, SSBP3, LMO7, SULT4A1, UBIAD1, FOS, F13A1, SLC37A2, PLIN1, SLC35B1, SLC25A25, FOSL1, ZNF875, DLD, H2BC5, SLC25A33, ADA, SMPD3, ID4, ALDH1B1, CFTR, NR4A2, DPY19L3, ACP6, LIPE, TTC38, NECTIN4, POLG2, ERG28, SERTM1, TBCEL, LCP2, DHRS3, ZEB2, PADI2, CAMKMT, ZMAT5, COX7A2L, RO60, MACROD1, CFP, GCAT, PIK3C2G, RAB10, CCDC17, CHCHD10, ZNF516, SYNGR1, SPP1, BDH1, RBM42, SIL1, FBXL15, DMWD, CUL7, ITIH5, GJC3, PTPRG, SDSL, HM13, ZSCAN18, LSM7, CLCN7, LARS2, MDFIC, ME1, PDE6A, CAPZA2, NRTN, GRIPAP1, UBLCP1, B2M, TMEM8B, IK, KDM2B, ADAM15, MVK, RPS27, ADCY7, AADACL3, FBXO2, MCCC1, FBXW8, STRN4, OBSL1, DUSP4, DYRK1B, MAP2, ALAS1, PPM1M, CSKMT, TFE3, IQCN, GNPAT, CACFD1, LAP3, TMBIM6, ARK2N, PDCD11, CMIP, TTC39B, TOMM40, MUC1, ERI3, ETFRF1, POGLUT3, LURAP1L, MAPK15, LPCAT3, GPCPD1, DPP10, SNAPC5, SMCO4, KCTD17, WRNIP1, DES, TAGLN3, TPD52L2, PCBP4, PLXNB3, TNFSF10, RASSF3, MECR, LPIN3, UPB1, SLC43A2, CPLANE1, FAM117B, SMC1B, ZNF580, PKLR, CSTB, AURKAIP1, UBE3C, CD8A, ZNF439, REM2, OSTM1, PRF1, GLT1D1, TMEM186, C1S, ENAH, DOK6, H1-2, ITGA3, SGK2, LGALS1, TRAPPC8, JCAD, BLMH, CIDEA, PEX11G, VBP1, AAAS, PHLDB2, AWAT1, KLF13, STARD10, DCAF8, ATP6V0C, CYP39A1, SPINK1, CA6, COX8A, OTUB1, MFSD12, APOBEC3A, FKBP7, RANBP9, UMAD1, DARS1, TMIGD3, AKR1D1, CCDC57, SP3, S100A4, LMBR1L, NDUFB7, FAM114A1, NME2, NSRP1, TMEM14A, C11orf52, PGRMC1, NMRK1, FAM3A, KBTBD4, CIMIP7, PPP1R15A, TOP6BL, MRPS18A, UNG, TIMM50, CDHR1, FBH1, DSG3, MR1, UEVLD, AGPAT2, CMTM8, TMEM254, GNA14, AGPAT3, RBM47, GULP1, MACROH2A1, WDR76, DDX47, RPL22L1, DENND6B, DCXR, TTLL5, GPR12, SEPTIN11, TMEM134, MCU, IFI44, SNX13, FUZ, SAMHD1, STAT5B, NFE2, HPSE2, TXNDC11, PLA2G7, PHB2, ADAMTS3, ANKIB1, MMP1, DPP7, ARHGAP15, RGS9BP, ZFTRAF1, NECAB3, NRCAM, KLK8, CFAP410, ANKDD1A, SLC2A4RG, IBA57, ENTPD6, ENPP1, PLPP7, P2RY14, PCP4, IDH1, XDH, UQCC1, EPN1, ICOSLG, JPT1, PDCD10, ID2, CYB5R1, ZNF672, GCFC2, LARGE2, MB, SLC5A9, RPL13, UFL1, PAFAH2, CPEB4, PPARGC1A, CYP4F3, CYP4F2, PICK1, FAM20C, ARL4C, TPM2, EIF2AK3, NEXMIF, RNF121, TEX264, ADAM23, MTERF2, RSBN1, PLEKHF2, CXCL9, AARS2, ATAT1, RNF167, COL4A2, RPS3A, AUH, FDFT1, FAM81B, EIF4G3, CCNDBP1, PSD4, TBC1D10A, AKR1A1, NDUFA9, ATP5PO, TUBB2A, IQSEC2, LCK, CCNF, APOA1, NIPAL1, DESI1, RBFA, CILP2, GPT, NID1, GPX4, IL1A, VCAN, HEBP1, CYP2R1, ALAD, LUZP2, CD59, HARS1, N4BP3, SPIRE2, ENDOU, FAT1, TYR, TMEM178B, LACTB, VPS39, LMCD1, KRT7, ACTR3B, VPS26B, RECQL5, TVP23C-CDRT4, UQCR10, RAC2, ZNF418, TADA1, MAPKAP1, WDR83OS, ACAA2, G6PC3, FGFBP2, SS18L2, MAP1LC3B, ZNF544, PC, ACTN1, TREX1, TP53I3, ELAVL2, TPD52L1, MRPL21, C2orf68, CHIT1, LTBP2, PAK1IP1, STK39, IFIT5, PCTP, LAMA4, NDUFS7, PABPC3, CBY1, PEDS1-UBE2V1, PCK2, EIF4G2, IRF1, BBLN, AP3B2, SLC26A3, GATA6, ANAPC5, UQCRH, RLIG1, GZMA, OARD1, GPAM, MAN2A1, FTH1, SLC30A10, SPAG7, C1orf50, RSBN1L, RCN2, WDR55, ARSB, ADGRD1, PRRT1, PEX3, HLA-DQB1, TMC4, ALKBH5, NDUFAF7, RBL2, SMIM3, FLVCR2, LEF1, SMUG1, CDK10, TRUB2, ZBTB38, TUBB4A, ADSS2, DNASE2, SLC25A1, CDKN1A, ACO2, CCDC186, AGPAT1, WLS, ANGPTL2, LCE2C, ACTR2, GOLIM4, METTL2B, CNBD1, R3HDM2, DPP3, RB1, TKT, CTTNBP2, MOB2, SHMT1, IRF2BP1, SLC44A1, NCCRP1, MPV17, RAD21, LAPTM4A, RBM34, POMT1, FBXL7, NRAP, DERA, HPF1, TLCD4, NMRAL1, SELENOF, DHCR7, LY6E, C2orf72, PLPP3, RPS13, ACOX2, UBAP2, CEACAM1, JUP, ETFBKMT, NUDT16, FAM167A, TMEM139, NMI, PRKD2, PUM1, ZFAND2B, PGGT1B, ENTREP1, RBFOX1, IL17RB, SP5, TAB2, ROBO1, TMEM115, DHRS7B, CPSF7, HIGD1A, PLEC, TEN1, USF2, RMDN3, FIZ1, SEMA5B, CLDN7, NADK, PEX19, ELK3, ITSN2, ACSBG1, LRRC8B, CNN1, DDIT4, ACBD3, LGALS7B, ELOVL1, VSNL1, PPP1R12B, TP63, TMEM87B, ZNF524, DLL1, NPLOC4, SAXO4, SPRR4, ADGRL2, CLCA4, RETREG1, TAF7, TNC, SCAMP4, TMEM260, VWC2, CACNB1, NRARP, EI24, GNAI1, ATP2A3, KRT10, RAB8B, CREG1, MAPK8IP2, NDUFV3, CNOT12, KRT79, PIGV, RRP7A, TMOD3, PRMT7, PPP1R13B, NECTIN2, SLIT3, ALKBH3, KRT17, IL31RA, MMD, SHARPIN, PNPLA5, ADIPOQ, ATP2B4, MTMR12, SKIC3, MKNK1, DIRAS3, PRRX1, VPS28, NGF, MED25, CYTH3, PCCB, NQO1, XBP1, RPH3A, PEX16, ANKZF1, ORAI3, ZNF254, CRCT1, DNAJC11, RNMT, TRAP1, MRPS33, UBE2Q2, HMGCS1, ZNF433, CENPB, NIPAL4, FADS2, FYTTD1, GLRB, AXDND1, ZNF512, PFDN5, RTP4, ITFG2, COL4A5, NDRG2, RNF6, PARP9, BCAP29, IFI16, FAM151B, EGFL6, FOLH1, CLASRP, KRTAP2-3, LGR5, CTSC, ABHD17A, ROS1, C14orf93, PDZK1IP1, KRAS, SYN3, ARHGDIA, SMARCA4, ADGRE5, RILP, PAIP2, TWF1, FOXC1, RPL24, F3, LYPD2, CNDP2, SHLD2, BCAT2, SFI1, PNPLA7, SFXN3, PDGFRL, PLOD2, DOP1B, SARS1, LEO1, ADGRG2, LCMT2, HADH, TRPM4, ACTG2, DTX4, MOGAT2, FRAS1, TBC1D14, SYCE1L, GCOM1, PHB1, NDUFS5, CHST3, SEPTIN1, EMB, IER5, MGA, CST6, C18orf21, FN1, PEDS1, MMAB, PDP1, PNPO, VMAC, NTN1, EMP1, ALDOC, LYST, LGALS12, CRELD1, EMILIN3, ZNF682, RBMS1, YARS2, DBT, KLF9, VWA8, DPYSL3, PIP, RBM6, APBB3, GPR158, MRPL53, ANO9, SCN3B, SOAT1, FAXDC2, TSPYL2, STRBP, NSMCE1, RWDD2B, MIGA2, RETREG3, NAA10, SLC22A5, G6PD, ZCCHC9, PXMP2, UGT2A1, URB1, ZBTB33, HMGCS2, PLS1, LDHB, DNMT1, BAX, PPP2CB, COX18, ABCB9, REST, PARD3B, LUM, PRRC2C, BSG, CCDC124, GRAMD1A, CHADL, SBSN, C3orf62, OTULINL, TDRD10, ZNF83, RPLP0, KLF5, JAGN1, BCL7B, ATP6V0B, FXR2, ACKR3, SRD5A1, RNF126, CPEB2, WFS1, KLF15, LRRC10B, MCM6, SYN2, HAO2, CARD18, CDC42BPG, HNRNPR, NIN, ACLY, FAM234A, BTD, OGFOD3, LARP7, ZNF429, ZNFX1, PILRB, CLSTN3, SLC25A18, ARHGAP44, SMOX, TENT5C, KLF3, KDM3A, EIF2AK4, WWC1, ATP6AP1, GDI1, LYNX1, SLC38A6, GRHL3, ARPC4-TTLL3, PCDH1, TRIM2, MSRA, KLHL13, ACP3, IFT52, SRA1, SEMA3G, SH2B1, AGTRAP, GPX3, SLA, PRDX5, PDCD5, ZKSCAN1, TENM2, PPM1G, TST, TTI1, RRBP1, COMMD6, CPA3, EMC10, CPD, WNK2, HSD17B14, TESK1, ICA1, NAT9, LCE6A, CHKA, REEP6, RPS25, PLEKHA2, ABHD12, RPS19BP1, HTATSF1, ANGPTL1, ATE1, CYSTM1, BCL9, WIPF1, IQCK, TECR, ALOX15B, PLEKHN1, ZDHHC2, NDUFC2-KCTD14, ALDH3B2, PRR12, PYCARD, TAGLN2, FAH, PCYT2, TGM5, ZFPM1, MYEOV, ACSL3, CCL13, LOXL2, FBP2, KDM4C, ENPP4, SLC27A5, SYPL2, LATS1, NPNT, TSC22D2, MTUS1, MISP3, PITPNM2, KNSTRN, NADSYN1, LZTR1, CLDN8, PSME3IP1, AZI2, LIPH, SUN2, SLC27A2, PLA2R1, KIFC3, CHRM1, RFC1, TBC1D5, HIVEP1, HIBCH, SCGB1D2, TRIOBP, DHDDS, ENDOV, IFI27, APOD, CCP110, TNFRSF19, SNORC, RAB15, ASPN, CCDC102B, PPP1R1B, SCAND1, RPL26, ERP29, DDX41, EML1, MLLT1, BSPRY, SGCA, HDAC4, ITPKB, JAK2, RPS4X, KIT, RAB3GAP1, ZNF789, TAF1C, TMEM192, CCDC159, PHOSPHO2, ZCCHC24, CDKN2D, LAMP3, ST6GAL2, TSPAN1, KIR3DL2, ECPAS, ARFGAP2, MED1, EIF3F, FDPS, AMD1, ACAD10, IL36G, ST6GALNAC4, C19orf18, ING2, SLC46A3, LAMA2, PTDSS2, GPI, LYPD5, GDF15, ZNF329, SCD, PNLIPRP3, TANC1, MOXD1, IGFL2, C2CD2, TRIM66, PPDPF, ANXA4, FAHD2B, FASN, PNPLA3, TRIM8, DNALI1, PDHA1, MCOLN1, COL7A1, CPTP, DDC, ABCA1, FBXO33, ANKRD22, PDZK1, LINGO4, DNAH1, APTX, DNAH17, ATRIP, REEP3, AMACR, ITM2B, ACADM, MEX3D, ENC1, PBX2, NSD2, SAT1, UROS, TRARG1, ACO1, BCL2L14, CXCL10, SCAP, AKR7A2, HSPB2, SGK1, PON3, FIP1L1, ERAL1, KLHL17, EARS2, ALKBH4, APOE, NFKBIZ, NDUFB11, ZNF793, ELOVL5, RPL13A, GRIK2, SLC27A1, YBX3, EVI2A, CANT1, CALHM5, MRPL33, ELF1, PQBP1, TMEM131, SGCE, DDR1, ADAMTS2, CDKL3, HMGCL, CYP4F22, ECH1, SPRR2E, FAHD2A, CMKLR2, CADM1, MALRD1, PRDM5, RUBCN, C1QTNF12, MAP4K3, RAB29, ATF7, PIR, LOX, CDIP1, CUX2, POLR2H, TXN2, SDC3, SLC44A3, MMAA, NDUFA10, CAMSAP3, FADS6, FAM3D, LIPG, RIMS2, ZNF497, SLC66A1, LGALS7, RAB12, NDUFAF5, GSKIP, ZP1, TAF4B, LCE1C, NME3, SLC39A7, CHST14, ZNF862, IDI1, RIOK3, C19orf53, SPRR2G, NDUFS2, ARHGEF19, ZNF134, COPG2, F2RL1, DUSP2, STX12, COL8A2, PLA2G12A, YWHAG, MRPL30, FAAH, TMED3, JUNB, TSPAN6, H2BC12, SRPK3, PHYHD1, GK5, MLEC, MTARC2, BBS4, SPDEF, TBC1D12, FAR2, ATF6B, MRPS25, KLK9, SGPP1, SYNE4, PPIL2, CPNE4, BET1
